Paper: PMC12801856
Source: Rummagene, which extracts columns of genes from supplementary tables. Genes are given as human symbols even where the study used another organism, and not in the table's order.

Column: 12931_2025_3393_MOESM2_ESM.xlsx-Supplementary_Data_11-GSE241468_DEGs
Genes (2276): A4GALT, AADAC, AAMP, AARD, ABCA1, ABCA6, ABCB6, ABCB9, ABHD14A, ABHD17C, ABHD8, ABI3BP, ABLIM1, ACAD8, ACADL, ACAT2, ACE, ACOT7, ACOX3, ACP5, ACSL1, ACSL4, ACSL5, ACSM3, ACSS3, ACTB, ACTG1, ACTN2, ACVR1C, ACVR2B, ADAM15, ADAMTS17, ADCY6, ADCY8, ADD3, ADGRA3, ADGRL2, ADHFE1, ADIRF, ADK, ADRM1, ADSL, AGAP1, AGAP3, AGBL4, AGFG2, AGO1, AGPAT2, AGR3, AGTRAP, AHDC1, AHRR, AIF1, AIFM2, AIRIM, AK1, AK8, AKR1A1, AKR7A2, AKT2, AKT3, ALCAM, ALDH16A1, ALDH1A2, ALDH1A3, ALDH9A1, ALG12, ALG13, ALG2, ALKBH7, ALOX5AP, ALOXE3, ALPK3, ALPL, AMACR, AMOTL2, AMPD3, AMY2B, AMZ1, ANAPC11, ANAPC13, ANAPC4, ANK2, ANKDD1A, ANKRD10, ANKRD13C, ANKRD2, ANKRD28, ANKRD33B, ANKRD36B, ANKS1B, ANO5, ANOS1, ANTKMT, ANTXR2, ANXA7, AOAH, AP1S2, AP3B2, AP4E1, APBB1IP, APCDD1, APH1A, APOC1, APOE, APOL6, APOLD1, APOO, APRT, AQP1, AQP3, AQP4, AR, ARAF, ARAP1, ARAP2, AREG, AREL1, ARFGEF3, ARHGAP11B, ARHGAP12, ARHGAP15, ARHGAP18, ARHGAP19, ARHGAP20, ARHGAP25, ARHGAP31, ARHGAP35, ARHGEF1, ARHGEF18, ARHGEF19, ARHGEF3, ARHGEF38, ARHGEF39, ARID3A, ARID5B, ARL17A, ARL2, ARL2BP, ARL3, ARL4D, ARL5A, ARL6IP5, ARLN, ARMC9, ARMH1, ARNT2, ARPC1B, ARPC4, ARPC5, ARSA, ARSD, ARSI, AS3MT, ASAP2, ASB8, ASGR1, ASIP, ASPH, ATAD2, ATAD3C, ATCAY, ATG9A, ATIC, ATN1, ATOH8, ATP10D, ATP13A5, ATP1B2, ATP23, ATP2B4, ATP5F1D, ATP5MC1, ATP5PF, ATP6AP2, ATP6V1E2, ATP8A2, ATR, ATRAID, ATXN2, AUNIP, AUP1, AXDND1, AXL, B3GAT3, BACC1, BACE2, BAD, BAHCC1, BANF1, BANK1, BAX, BBLN, BBS5, BCAP31, BCAS4, BCAT1, BCKDHA, BCL11A, BCL2A1, BCL2L1, BCL2L2-PABPN1, BCOR, BICD1, BID, BIN3, BLOC1S1, BLOC1S2, BMAL2, BMI1, BMP2, BMP3, BMP6, BMP8A, BMPR1B, BMS1, BNIP3L, BOK, BOP1, BORCS5, BPHL, BPIFB1, BRF2, BRIP1, BSCL2, BST2, BTAF1, BTBD1, BTBD6, BTC, BTK, BTN2A2, BTN3A1, C11orf65, C12orf57, C12orf76, C14orf119, C16orf89, C19orf33, C19orf44, C19orf47, C1GALT1C1, C1QA, C1QB, C1QC, C1R, C1S, C1orf116, C1orf122, C1orf162, C1orf21, C1orf35, C1orf56, C2, C22orf39, C2orf68, C3, C3orf52, C4orf51, C5AR1, C9, CA12, CA3, CA5B, CA8, CAB39, CABLES1, CACNA1D, CACNA2D2, CACNG7, CACYBP, CALR, CAMK1D, CAMK1G, CAMK2G, CAMKK2, CAMKMT, CAMTA2, CAPG, CAPN1, CAPN13, CAPS, CARD16, CASC3, CASK, CASKIN1, CASP7, CAT, CAV1, CBLC, CBX4, CCDC102B, CCDC107, CCDC110, CCDC126, CCDC141, CCDC144A, CCDC170, CCDC40, CCDC59, CCDC68, CCDC85B, CCDC9, CCL18, CCL21, CCL3, CCN1, CCN4, CCND1, CCND2, CCNG2, CCNJL, CCNY, CCP110, CCSER1, CCSER2, CCT3, CD14, CD151, CD164, CD24, CD302, CD38, CD4, CD40, CD52, CD53, CD63, CD68, CD70, CD72, CD82, CD9, CD99, CDC14B, CDC40, CDC42BPG, CDC42SE1, CDCA5, CDH17, CDH26, CDHR3, CDIPT, CDK2AP2, CDK4, CDK6, CDK9, CDKL3, CDKL4, CDKL5, CDON, CDS1, CEACAM19, CEBPA, CEBPG, CELSR1, CENPP, CENPU, CENPX, CEP15, CEP43, CEP70, CEPT1, CFAP126, CFAP161, CFAP206, CFAP70, CFAP91, CFB, CFD, CGAS, CHCHD4, CHCHD5, CHEK2, CHERP, CHI3L2, CHIC2, CHID1, CHIT1, CHP1, CHPF, CHRAC1, CHRM3, CHST15, CHST8, CHST9, CHSY3, CIAO2A, CISD1, CISD2, CISD3, CLCN5, CLDN1, CLIC1, CLIC3, CLIC5, CLIC6, CLINT1, CLIP4, CLMP, CLN3, CLPP, CLPTM1L, CLSTN1, CLSTN3, CLTB, CMBL, CMTM7, CNMD, CNN2, CNNM3, CNNM4, CNOT6, CNOT8, CNPPD1, CNR1, CNTD1, CNTNAP3B, COA8, COASY, COG1, COL14A1, COL1A1, COL23A1, COL27A1, COL4A1, COL4A2, COL4A5, COL4A6, COL5A1, COPE, COPS6, COPS7A, COPZ1, COQ3, COQ8A, CORO1B, COTL1, COX16, COX4I1, COX6A1, COX6C, COX7B, COX8A, COXFA4, CPAMD8, CPED1, CPNE2, CPNE4, CPNE5, CPNE8, CPPED1, CPSF6, CPT1C, CPT2, CPVL, CRACDL, CRACR2B, CRELD2, CRIP1, CRIP2, CROCC, CRPPA, CRY2, CSF1, CSK, CSNK1A1, CSNK1G1, CST3, CTBS, CTDSPL, CTH, CTNNAL1, CTPS1, CTSC, CTSD, CTSH, CTSO, CTSS, CTSZ, CTXND1, CUEDC2, CUL9, CUTA, CWF19L1, CXCL1, CXCL16, CXCL3, CXCL6, CXCL8, CXXC4, CYB5A, CYB5R1, CYB5R4, CYBB, CYC1, CYP2C18, CYP39A1, CYP4V2, CYP4X1, CYP51A1, DAAM2, DACH1, DAD1, DAG1, DAND5, DAW1, DBI, DBNL, DBP, DCAF11, DCAF17, DCC, DCPH1, DCTN3, DCTN6, DCUN1D2, DCXR, DDAH1, DDAH2, DDIT4, DDOST, DDR2, DDRGK1, DEGS2, DENND5B, DENND6B, DEPTOR, DESI1, DESI2, DEXI, DFFA, DGKG, DGKH, DHCR24, DHCR7, DHRS7, DHX32, DHX35, DHX40, DIXDC1, DKK2, DLAT, DLG3, DLL3, DMAC1, DMBT1, DMD, DNAAF9, DNAH10, DNAH11, DNAH2, DNAH5, DNAJC18, DNAL1, DNASE2, DNM2, DNM3, DNMBP, DNMT3A, DNPH1, DOCK10, DOCK3, DOCK5, DOCK6, DPH3, DPM2, DPM3, DPP10, DPP4, DPY19L1, DPY30, DRC10, DSCAM, DSE, DTX3L, DTX4, DUOX1, DUS4L, DUSP10, DUSP14, DUSP8, DVL1, DVL3, DYNC2I2, DYNLL1, DYNLT3, E2F3, EBNA1BP2, EBP, EBPL, ECHS1, ECSIT, EDIL3, EDNRB, EDRF1, EED, EEF1AKMT2, EEF2K, EEIG2, EFCAB8, EFHD2, EFNA1, EFNA2, EGF, EGFL7, EGFR, EGLN2, EGLN3, EGR2, EHD2, EI24, EIF1B, EIF2B5, EIF4A3, EIF4E, EIF4E3, EIF5A, ELAPOR2, ELF4, ELOF1, ELOVL1, EMC10, EMG1, EML2, EML5, EML6, EMP3, ENC1, ENG, ENOSF1, ENTPD1, EPB41L3, EPHB4, EPHX1, EPHX2, EPM2A, EPS8, EPS8L2, ERAP2, ERBB4, EREG, ERICH2, ERP27, ESRP2, ESRRG, ETFDH, ETHE1, ETV1, EVA1A, EVA1C, EVI2B, EVI5L, EXD3, EXOC7, EXOSC1, EXOSC3, EZR, F11, F2R, F8, FAABTP, FAAH, FABP4, FABP5, FADS1, FADS2, FAH, FAM117B, FAM135A, FAM13A, FAM149A, FAM153A, FAM174A, FAM174C, FAM3A, FAM50A, FAM81B, FANCM, FANK1, FARSA, FASN, FAXC, FBLN5, FBP1, FBP2, FBXL15, FBXL18, FBXL7, FBXO36, FBXO5, FBXW11, FBXW5, FCER1G, FCGR3A, FCHO2, FDPS, FEM1A, FEZ2, FGF13, FGF7, FGG, FGL2, FHOD1, FIBP, FIS1, FKBP1A, FKBP8, FLI1, FLNA, FLVCR1, FLVCR2, FLYWCH1, FMN1, FMNL2, FMO2, FMO5, FN3K, FNDC7, FOLR1, FOXA1, FOXA2, FOXK2, FOXRED1, FRAT2, FREM3, FRMD4A, FRMD4B, FRMD5, FRY, FSIP1, FTCDNL1, FTL, FUCA1, FURIN, FYN, FZD8, G2E3, GAA, GAB2, GAB3, GADD45G, GADL1, GALNT13, GALNT5, GALNTL6, GANAB, GAREM1, GARIN4, GARNL3, GAS6, GASK1B, GBA1, GBP1, GCHFR, GCLM, GEM, GET3, GFPT2, GHITM, GHRHR, GJA1, GJA5, GK5, GLA, GLB1L, GLIPR2, GLIS3, GLRX, GLS, GM2A, GMCL1, GMFG, GMPR, GNA12, GNA14, GNAL, GNB1L, GNB5, GNG10, GNG12, GNG7, GOLGA4, GOLGA6L9, GOLGA8B, GOLPH3, GOT1, GPAA1, GPAM, GPATCH8, GPC1, GPC5, GPCPD1, GPHRA, GPM6A, GPNMB, GPR137B, GPR176, GPR180, GPRIN3, GPS1, GRHL1, GRID1, GRIK5, GRK3, GRK4, GRM3, GRN, GSDMB, GSS, GSTO1, GSTP1, GTF2B, GTF2IRD1, GTPBP6, GULP1, H1-10, H1-2, H2AZ1, H2BC11, H2BC15, H3C12, H4C3, H4C5, HABP4, HACE1, HADH, HAL, HAP1, HAPLN3, HAS3, HAUS2, HAUS3, HAUS4, HAVCR2, HAX1, HCST, HDAC6, HDAC7, HDAC9, HDGF, HDGFL2, HEBP1, HECW2, HELB, HERC4, HES1, HHIP, HHLA1, HINT2, HIRIP3, HLA-A, HLA-C, HLA-DMA, HLA-DMB, HLA-DPA1, HLA-DPB1, HLA-DQA2, HLA-DRA, HLA-DRB5, HLA-E, HLF, HLTF, HMG20B, HMGA1, HMGCR, HNRNPUL2, HOGA1, HOMER1, HOMER2, HP, HPF1, HPRT1, HPSE, HS6ST2, HS6ST3, HSCB, HSD17B10, HSD17B12, HSD17B6, HSF5, HSPA1A, HSPA5, HSPB1, HSPBAP1, HTRA1, HUNK, HYAL1, HYOU1, IAH1, IARS2, ICAM3, ID1, ID2, ID3, IDNK, IDO2, IER3, IER3IP1, IER5L, IFFO2, IFI27, IFI30, IFI44, IFI44L, IFI6, IFIH1, IFIT1, IFRD2, IFT22, IFT57, IGDCC3, IGF1R, IGFBP4, IGFBP6, IGSF6, IKZF3, IL15, IL17RB, IL17RC, IL19, IL1A, IL1B, IL1RAPL1, IL20RA, IL36R, IL4R, IL7, IMP3, IMPACT, IMPDH1, IMPG2, INHBA, INIP, INPP1, INPP5B, INTS13, INTS3, IPCEF1, IPPK, IQANK1, IQCB1, IQCE, IQGAP2, IRF1, IRF2BP2, IRF3, IRF4, IRF9, IRS1, IRX1, IRX2, IRX3, IRX5, ISG15, ISOC2, ITCH, ITGAM, ITGB2, ITGB4, ITGB8, ITLN1, ITM2B, ITPK1, ITPRIPL2, JAGN1, JAML, JAZF1, JCHAIN, JMJD1C, JMJD7, JMJD8, JOSD2, JPT2, JUNB, KALRN, KANK2, KANSL1, KARS1, KAT2B, KATNBL1, KCNC3, KCNE1, KCNG3, KCNH8, KCNK1, KCNMB3, KCNN3, KCNQ1, KCNQ5, KCNS3, KCTD10, KCTD21, KCTD7, KEAP1, KHDC4, KHDRBS2, KIAA0319, KIAA1143, KIAA1549L, KIDINS220, KIF1C, KIF26B, KIF5C, KIRREL1, KLF10, KLF12, KLF7, KLHL2, KLHL29, KLHL3, KLHL4, KLHL42, KLHL8, KLKB1, KMT5A, KNDC1, KNOP1, KPNA1, KPNA7, KREMEN1, KRTCAP3, KSR1, L2HGDH, LACTB, LAMA5, LAMB3, LAMC1, LAMTOR1, LAMTOR2, LANCL3, LAPTM5, LASP1NB, LAX1, LBH, LCK, LCLAT1, LCMT1, LCN2, LCP1, LDHAL6A, LEMD1, LENG1, LEPROT, LGALS1, LGALS2, LGALS3BP, LGI3, LHFPL3, LHFPL6, LHX9, LIAT1, LIG4, LIPH, LMAN2, LMF2, LMTK1, LNX1, LONRF2, LONRF3, LPAR1, LPCAT3, LRG1, LRGUK, LRIG3, LRP1, LRP10, LRP12, LRP2, LRP2BP, LRP5, LRRC27, LRRC37A2, LRRFIP2, LRRK1, LSM2, LSM4, LSM5, LSM7, LSM8, LSS, LST1, LTBP1, LTBP4, LTBR, LYN, LYVE1, LYZ, MACC1, MACROD2, MAGED2, MAGEH1, MAIP1, MAK, MALL, MAN2B1, MANBA, MANBAL, MANEA, MAP2K6, MAP3K14, MAP3K20, MAP3K5, MAP3K7CL, MAP4K2, MAPK13, MAPK9, MAPKAPK5, MARCO, MARK2, MAST1, MAST2, MAST3, MAT2B, MATCAP2, MATN2, MBD6, MBLAC2, MBOAT7, MCC, MCEMP1, MCF2L, MCRIP1, MCRIP2, MCTP2, MCU, MCUB, MDFIC, MDM2, MEA1, MED16, MED24, MED26, MEGF11, MEGF9, METAP1, METRN, METTL26, METTL9, MFAP3L, MFHAS1, MFSD12, MFSD2A, MGAT4A, MGAT4B, MGST2, MGST3, MICALL2, MICOS10, MID1, MID1IP1, MIEN1, MILR1, MINDY3, MINDY4, MITF, MKRN2, MKRN2OS, MKX, MLLT6, MLPH, MMAB, MMGT1, MMP28, MNT, MOBP, MORN4, MOSMO, MOSPD2, MPDZ, MPG, MPHOSPH6, MPP1, MPP7, MPST, MRC1, MRE11, MRFAP1L1, MROH1, MRPL20, MRPL28, MRPL38, MRPL4, MRPL40, MRPL43, MRPL51, MRPL52, MRPL9, MRPS12, MRPS18A, MRPS18B, MRPS25, MRPS30, MRPS33, MRPS34, MS4A7, MS4A8, MSANTD4, MSLN, MSMO1, MSR1, MSS51, MST1R, MTCL1, MTLN, MTMR4, MTMR7, MTRES1, MTRF1L, MTSS1, MUC19, MUC4, MUCL3, MUS81, MVB12A, MVD, MVK, MX1, MYADM, MYBL1, MYBPHL, MYCL, MYD88, MYDGF, MYEF2, MYL6, MYL6B, MYL9, MYO15B, MYO16, MYO1C, MYO1D, MYO1F, MYOM1, MYRIP, MYSM1, MZT1, N4BP2, NAA16, NAA30, NAA60, NAALADL2, NAB2, NABP2, NACC2, NAE1, NAGLU, NALF1, NANOS1, NAPG, NAPRT, NAPSA, NAXE, NBEA, NCAPD2, NCAPG2, NCEH1, NCF2, NCKAP1, NCKAP5, NCLN, NCOA4, NDN, NDNF, NDUFA6, NDUFA7, NDUFA8, NDUFAF3, NDUFB6, NDUFS7, NEB, NECAB2, NECTIN1, NEDD4, NEDD9, NEK10, NEURL1, NFIX, NFKBIE, NFX1, NFYA, NGRN, NHEJ1, NHERF2, NHS, NHSL3, NIBAN1, NID2, NINJ1, NINJ2, NIPAL1, NKAPD1, NKIRAS2, NKTR, NLGN1, NLRC5, NME1, NMI, NOC4L, NOD1, NOL10, NOL4L, NOL9, NOS1AP, NOSIP, NOSTRIN, NOTCH4, NPAS2, NPC2, NPIPB4, NPR1, NR1D2, NR4A3, NREP, NRG1, NRG3, NRGN, NRL, NRXN3, NT5C, NT5DC2, NT5DC3, NTAN1, NTHL1, NTPCR, NUBP1, NUBP2, NUDT16L1, NUMBL, NUP188, NUP88, NYAP1, OAT, OAZ1, OAZ2, OBSCN, OCA2, ODAD2, OGFOD1, OGFR, OGFRL1, OGG1, OLA1, OLR1, OPA1, OPA3, OPHN1, ORAI1, ORC3, OS9, OSBPL5, OSCP1, OTUD1, OTUD7A, OTULINL, OVOL1, P3H2, PACC1, PACS1, PACSIN3, PAF1, PAICS, PAK3, PALLD, PAM, PAPOLG, PAPPA, PAPPA2, PAPSS2, PAQR5, PARD3, PARD6B, PARP10, PARP11, PARP12, PARP14, PARP15, PARP9, PATL2, PATZ1, PBLD, PCBD1, PCBP3, PCDH17, PCK2, PCNA, PCYOX1, PDCD4, PDCL3, PDE1A, PDE2A, PDE3A, PDE4B, PDE7B, PDE8B, PDIA6, PDK2, PDLIM3, PDPK1, PDZD8, PDZK1IP1, PEA15, PECAM1, PEDS1, PEG3, PELI1, PEMT, PFKFB2, PFKL, PFN1, PGAM1, PGAP2, PGAP6, PGC, PGCKA1, PGK1, PGM5, PHB1, PHF19, PHF7, PHKA1, PHKG1, PHLDB1, PHLDB2, PHLPP2, PHPT1, PHYHD1, PHYHIP, PID1, PIGQ, PIGS, PIGT, PIH1D1, PIK3C2B, PIK3C2G, PIK3CB, PIK3IP1, PIK3R2, PILRB, PIN1, PIP4K2A, PIP4K2B, PIP4P1, PIP5K1C, PITPNC1, PITPNM3, PIWIL2, PKD1, PKD1L3, PKHD1, PKIA, PKIB, PKN1, PKP3, PLA2G15, PLA2G1B, PLA2G2A, PLA2R1, PLAC8, PLAGL1, PLBD1, PLCB1, PLCG2, PLCL1, PLCL2, PLD1, PLD3, PLEC, PLEKHA4, PLEKHA5, PLEKHA6, PLEKHB1, PLEKHG4B, PLEKHG6, PLEKHJ1, PLIN4, PLLP, PLOD1, PLP2, PLPBP, PLPP3, PLS1, PLXDC1, PLXNA1, PLXNA2, PLXNB2, PM20D2, PMF1, PMVK, PNKD, PNPLA4, PNPLA6, POC1B, PODXL, POFUT2, POGLUT1, POLA2, POLD1, POLD4, POLE4, POLG2, POLL, POLR2G, POLR2J3, POLR2K, POLR3D, POLRMT, POMT1, POU2F2, POU3F1, POU5F1, POU6F1, PPARA, PPARGC1A, PPAT, PPFIA2, PPFIBP2, PPIB, PPIC, PPM1L, PPP1CA, PPP1R12C, PPP1R16A, PPP1R16B, PPP1R1B, PPP1R1C, PPP1R3B, PPP1R7, PPP4R4, PPTC7, PQBP1, PRAG1, PRCP, PRDX5, PRELID1, PRELID3A, PRH1, PRKAA2, PRKACA, PRKACB, PRKD1, PRKD2, PRKG2, PRLR, PRMT7, PROM1, PROSER1, PRPF31, PRR12, PRR5L, PRRG2, PRSS12, PRUNE1, PRXL2A, PSD4, PSENEN, PSMA2, PSMA4, PSMB1, PSMB10, PSMB3, PSMB5, PSMB8, PSMB9, PSMC3, PSMD9, PSME2, PSORS1C1, PSTPIP1, PTCHD1, PTGFR, PTK7, PTMS, PTP4A1, PTPDC1, PTPN1, PTPN12, PTPN2, PTPN6, PTPRB, PTPRE, PTRH1, PTRHD1, PTTG1, PUDP, PUF60, PUS7, PWWP3A, PXDC1, PXMP2, PXN, PYCARD, PYM1, PYY, QRSL1, RAB11FIP1, RAB11FIP5, RAB18, RAB1B, RAB27B, RAB28, RAB29, RAB31, RAB3D, RAB3GAP2, RAB40C, RAB5IF, RAB8A, RABAC1, RABEPK, RAD54L2, RADX, RALGDS, RALGPS2, RAN, RAPGEF5, RARA, RARS1, RASA2, RASAL2, RASEF, RASGRF1, RASGRP1, RASGRP2, RASSF4, RASSF6, RASSF7, RBM14, RBM42, RBM43, RBM44, RBM46, RBM7, RBPMS, RC3H1, RCAN1, RCAN2, RCHY1, RDH11, RDH13, RECQL5, REEP3, RELT, REPIN1, REPS1, RER1, REST, RETN, RETREG2, REX1BD, RFC3, RFLNA, RFT1, RFX2, RFXANK, RGL1, RGPD5, RGPD8, RGS20, RGS7, RHBDD2, RHBDL2, RHOBTB1, RHOBTB3, RHOG, RIC8A, RIIAD1, RILP, RIMS1, RIPOR3, RMDN2, RNASEL, RNF114, RNF128, RNF130, RNF141, RNF175, RNF187, RNF214, RNF220, RNF31, RNF32, RNF43, RNFT1, RNPC3, RNPEPL1, ROPN1L, ROR1, ROR2, RP1, RPGR, RPGRIP1L, RPIA, RPL26L1, RPN1, RPP21, RPS10, RPS10-NUDT3, RPS19BP1, RPS26, RPS6KA1, RPS6KA3, RPS6KA4, RRAD, RRAGD, RRAS, RRP1, RSAD2, RSPH3, RTKN2, RTL10, RTN4RL1, RUNX1T1, RUSC2, RUSF1, RXRA, S100A11, S100A14, S100A16, S100A4, S100A6, S100A8, S100A9, SAA2, SACK1G, SAMD4A, SAMD9, SAMHD1, SAMTOR, SAP18, SAP30L, SATB1, SAXO1, SAYSD1, SBF2, SC5D, SCAMP3, SCARF1, SCD, SCD5, SCIN, SCML1, SCN1A, SCPEP1, SCRIB, SCRN2, SCRN3, SDC1, SDCBP, SDF2L1, SDHAF3, SDK1, SDK2, SEC22B, SEC23A, SEC61A1, SEC61A2, SELENBP1, SELENOH, SELENOP, SELENOV, SEMA3C, SEMA3D, SEMA3E, SEMA4D, SENP8, SEPHS2, SEPTIN10, SEPTIN11, SEPTIN4, SERPINB1, SERPINE3, SERPINF1, SERPINI2, SERTM2, SESN3, SESTD1, SET, SETBP1, SEZ6L2, SF3A2, SFMBT2, SFR1, SFSWAP, SFTPA1, SFTPC, SFTPD, SFXN2, SGCB, SGMS2, SGPP2, SH2D4A, SH3BGRL, SH3BGRL2, SH3BGRL3, SH3GL2, SHC2, SHC4, SHISA2, SHROOM4, SIDT2, SIGIRR, SIK2, SINHCAF, SIPA1L3, SIRT7, SIVA1, SIX4, SKAP1, SKIC2, SLC12A6, SLC12A7, SLC12A9, SLC13A3, SLC15A1, SLC15A2, SLC16A1, SLC16A10, SLC16A3, SLC16A7, SLC17A8, SLC19A1, SLC1A2, SLC22A1, SLC22A23, SLC25A1, SLC25A11, SLC25A16, SLC25A23, SLC25A27, SLC25A33, SLC25A45, SLC26A2, SLC26A8, SLC27A3, SLC28A1, SLC2A14, SLC2A4RG, SLC2A9, SLC34A2, SLC35D1, SLC35D4, SLC35E3, SLC35F2, SLC35F3, SLC36A4, SLC37A1, SLC38A1, SLC38A10, SLC38A8, SLC39A1, SLC39A4, SLC39A7, SLC41A2, SLC43A2, SLC43A3, SLC45A2, SLC45A4, SLC48A1, SLC49A4, SLC4A4, SLC4A8, SLC5A8, SLC6A16, SLC6A3, SLC75A1, SLCO2B1, SLFNL1, SLIT2, SMAD3, SMAD6, SMAGP, SMAP2, SMARCD2, SMCHD1, SMG5, SMIM30, SMIM7, SMPDL3B, SNAI1, SNAPIN, SNED1, SNRNP25, SNRPA1, SNRPN, SNTB1, SNTB2, SNX10, SNX17, SNX25, SNX27, SNX30, SNX31, SOCS2, SOD3, SORCS1, SORCS2, SORCS3, SORL1, SP2, SPATA17, SPATA7, SPCS1, SPCS2, SPG21, SPINT1, SPINT2, SPIRE1, SPMIP6, SPNS2, SPOCK3, SPOP, SPRY1, SPRYD3, SPSB3, SPTLC3, SQLE, SRGAP3, SRPRB, SS18, SSC5D, SSH3, SSR1, SSR2, ST14, ST3GAL3, ST6GAL1, ST6GALNAC3, ST6GALNAC4, ST6GALNAC5, ST8SIA4, STARD10, STARD4, STC1, STIM2, STING1, STK11, STK16, STK32A, STK32B, STMP1, STOX2, STS, STUB1, STX12, STX18, STXBP2, STXBP4, STYK1, SULT1C2, SUPT4H1, SURF6, SUSD2, SUSD4, SVIL, SYAP1, SYDE2, SYK, SYN3, SYNC, SYNE1, SYNGR2, SYPL1, SYT17, SYTL1, SYTL2, TACC1, TACC2, TADA1, TADA3, TAF12, TAF2, TAF9, TAF9B, TANGO2, TAPT1, TAS1R1, TATDN2, TBC1D16, TBC1D22B, TBC1D4, TBC1D9, TBCB, TBL2, TCEAL1, TCIM, TCP11L1, TEF, TENT2, TENT4B, TESC, TESK2, TEX264, TFAP2E, TFAP4, TFPI, TGFA, TGFB2, TGFBI, TGFBR3, THEM4, THNSL2, THSD8, TIGAR, TIMM17B, TIMM29, TIMM50, TIMP2, TIMP3, TINCR, TKTL1, TLE1, TLE5, TLE6, TLR1, TLR5, TM7SF2, TMBIM1, TMC5, TMC7, TMCO4, TMED1, TMED9, TMEM109, TMEM115, TMEM125, TMEM128, TMEM129, TMEM131L, TMEM132B, TMEM134, TMEM144, TMEM147, TMEM14C, TMEM151B, TMEM160, TMEM163, TMEM167A, TMEM179B, TMEM205, TMEM250, TMEM267, TMEM35B, TMEM37, TMEM38B, TMEM41B, TMEM53, TMEM63A, TMEM72, TMEM79, TMEM8B, TMEM9, TMEM97, TMEM98, TMPO, TMPRSS9, TMSB4X, TMT1A, TMTC3, TMX1, TNC, TNF, TNFAIP2, TNFAIP8, TNFRSF10A, TNFSF12, TNFSF13, TNIP3, TNNI3K, TNRC18, TNS1, TNS3, TOMM22, TOP3A, TOP6BL, TOR4A, TOX, TOX3, TP53, TP53I11, TP53I3, TP63, TPCN1, TPM2, TPM4, TPP2, TRA2A, TRABD, TRABD2A, TRAF3, TRAF7, TRAPPC5, TREM1, TRIAP1, TRIM25, TRIM28, TRIM36, TRIM46, TRIM56, TRIM66, TRIM71, TRIP6, TRIT1, TRMT2B, TRPM4, TRPM7, TRPS1, TRPV1, TRUB1, TSFM, TSG101, TSN, TSPAN1, TSPAN14, TSPAN15, TSPAN3, TSPAN31, TSPAN4, TSPAN5, TSPAN7, TSPO, TSR1, TSR2, TSR3, TST, TTC23, TTC23L, TTC4, TTC9, TTF2, TTLL1, TUBA1A, TUBA1B, TUBA4A, TUBB, TUBB3, TUBB4B, TUBB6, TUBE1, TUFM, TUT7, TWF1, TXN, TXNIP, TXNRD1, TYK2, TYMS, TYROBP, UBB, UBE2F, UBE2J2, UBE2L6, UBE2M, UBXN1, UCHL3, UCK1, UCP2, UFC1, UIMC1, UNC13B, UNC93B1, UNKL, UPB1, UPRT, UQCC3, UQCR11, UQCRC1, URI1, UROD, USP24, USP27X, USP39, USP49, USP9Y, UST, UTP20, UTP23, VAMP7, VARS1, VBP1, VCF1, VDAC1, VEPH1, VEZT, VIL1, VLDLR, VPS28, VPS39, VPS51, VSIG10, VSIG2, VSIR, VWA1, WASF3, WASHC1, WDFY2, WDFY3, WDR17, WDR31, WDR35, WDR43, WDR49, WDR72, WDR76, WDR83OS, WEE1, WFDC10B, WFDC2, WFDC3, WLS, WNT5A, WRNIP1, WWOX, XAB2, XPNPEP3, XPR1, XRRA1, XXYLT1, YAP1, YIF1A, YIPF2, YIPF3, YPEL3, YTHDC2, ZBED8L, ZBTB10, ZBTB18, ZBTB3, ZBTB7B, ZBTB7C, ZC3H3, ZC3HAV1L, ZCCHC24, ZCCHC4, ZDBF2, ZDHHC11B, ZDHHC12, ZDHHC15, ZDHHC21, ZDHHC23, ZDHHC24, ZDHHC9, ZFAND2B, ZFP14, ZFP64, ZFTRAF1, ZHX2, ZKSCAN1, ZNF10, ZNF100, ZNF141, ZNF189, ZNF212, ZNF219, ZNF22, ZNF346, ZNF358, ZNF384, ZNF395, ZNF429, ZNF503, ZNF511, ZNF524, ZNF596, ZNF618, ZNF625, ZNF670, ZNF736, ZNF750, ZNF765, ZNF780A, ZNF813, ZNG1A, ZNG1E, ZNRF3, ZWILCH

Column: 12931_2025_3393_MOESM2_ESM.xlsx-Supplementary_Data_11-Unnamed_20
Genes (1367): A4GALT, ABCA8, ABCB1, ABCB9, ABCD3, ABCF1, ABHD17B, ABI2, ABLIM1, ABR, ABTB2, ACACA, ACBD6, ACIN1, ACKR3, ACOT7, ACSM1, ACTBL2, ACTN4, ADAD2, ADAM11, ADAM23, ADAM29, ADAMTS17, ADARB1, ADCY8, ADCYAP1, ADGB, ADGRB1, ADGRB3, ADGRE5, ADGRF3, ADGRG6, ADGRL2, ADI1, ADISSP, ADRA1A, ADRA1B, ADRA2C, AEBP1, AFF3, AFF4, AGAP1, AGPAT3, AHDC1, AHRR, AICDA, AIMP2, AKAP8, AKIRIN1, AKT2, ALDH18A1, ALDH1A2, ALDH3A2, ALG12, ALK, ALKAL1, ALKBH3, ALOX15, ALPL, ALX1, ALX3, AMZ1, ANK2, ANK3, ANKDD1B, ANKRD33B, ANKRD65, ANO4, ANXA10, AP1G1, AP3S1, APLF, APOE, AQP1, AREL1, ARHGAP17, ARHGAP18, ARHGAP21, ARHGAP32, ARHGEF1, ARHGEF12, ARHGEF28, ARHGEF4, ARID1A, ARID4A, ARL2BP, ARL4C, ARL6IP6, ARMC5, ARMH3, ARNT2, ASAP2, ASB7, ASCL2, ASIC2, ATAD3B, ATF7IP2, ATG16L2, ATG4C, ATG5, ATL2, ATOX1, ATP11A, ATP1B1, ATP2B2, ATP2C2, ATP9B, ATXN2, AURKB, AXL, B3GALT1, B4GALNT3, BACE2, BACH2, BAIAP3, BANF2, BANP, BARD1, BAZ1A, BCAS2, BCAS3, BDNF, BEND6, BEST2, BICRA, BIRC3, BMAL1, BMPER, BMPR1A, BMS1, BNC1, BNC2, BPIFA1, BRAF, BRD4, BRINP1, BRMS1L, BSDC1, BTRC, BUD13, C11orf21, C11orf71, C11orf87, C12orf42, C12orf75, C19orf38, C1GALT1, C1S, C1orf216, C1orf94, C3, C3orf49, C4orf33, C5orf15, C6orf118, C9orf40, C9orf72, CA10, CABCOCO1, CACHD1, CACNA1D, CACNA2D3, CALD1, CALN1, CAMK2A, CAMTA1, CASK, CASZ1, CATSPERB, CBFA2T2, CBX1, CC2D1B, CCDC124, CCDC141, CCDC25, CCDC32, CCDC60, CCDC8, CCHCR1, CCKAR, CCL5, CCM2, CCM2L, CCNB1IP1, CCND1, CCND3, CCNF, CCNY, CCZ1B, CD164, CD1D, CD200, CD300A, CD6, CD81, CD93, CDCA4, CDCA7L, CDH1, CDH19, CDH20, CDH3, CDH4, CDH5, CDH7, CDHR3, CDK14, CDKL4, CDKN3, CEACAM4, CEACAM7, CEBPA, CEP112, CEP128, CEP135, CEP164, CEP170, CEP44, CEP68, CFAP20, CFAP70, CFAP90, CFL2, CGREF1, CHCHD5, CHD6, CHD7, CHN2, CHRM3, CHRNA2, CHRNA9, CHST15, CHST4, CHTOP, CIDEA, CIMIP6, CIP2A, CIT, CLCC1, CLDN1, CLDN14, CLEC19A, CLOCK, CLPSL2, CLPTM1L, CMTM7, CNNM2, CNOT4, CNOT6, CNOT6L, CNTFR, CNTN5, COA5, COG2, COL12A1, COL23A1, COL24A1, COL4A1, COL6A3, COPE, COPS9, CORO1C, COX18, COX4I1, CPN1, CPSF3, CRACR2B, CREB5, CRHR2, CRLF2, CRLF3, CRNN, CRY2, CRYBG1, CRYGS, CRYL1, CSF1R, CSMD1, CSNK1G1, CSNK2A3, CSRP1, CT45A1, CTBP2, CTBS, CTH, CTNNA1, CTNNA2, CTNNA3, CTTNBP2NL, CUZD1, CXCL12, CXCL14, CXXC4, CXXC5, CYBRD1, CYP11B1, CYP2A13, CYP2C19, CYP3A4, CYP4Z1, CYSLTR2, CYTH2, DAB2IP, DACT1, DACT2, DAGLA, DAP, DBF4B, DBX2, DCAF1, DCAF5, DCC, DCN, DCTD, DCUN1D1, DDX18, DDX51, DDX6, DEFB107A, DEFB134, DENND2B, DENND5B, DENND6A, DHFR, DHRS2, DHRS4, DHX40, DICER1, DIO3, DIP2B, DIP2C, DIPK1A, DKK2, DKK3, DLGAP4, DMAP1, DMC1, DMRTC1, DMXL2, DNAAF9, DNAH12, DNAH17, DNAH6, DNAH8, DNAH9, DNAJC25, DNM3, DNMT1, DOCK5, DOCK8, DOK4, DOK5, DPCD, DPF1, DPP10, DPP6, DRC2, DSCAML1, DUOX1, DUSP16, DYM, DYNLRB1, EBF1, ECM2, EDAR, EDC3, EDEM2, EDIL3, EDN1, EDNRA, EFCAB13, EFCAB3, EFNA5, EGLN3, EID3, EIF2AK4, EIF2B2, EIF3A, EIF4EBP1, EIF4G3, EIF5A2, ELAVL2, ELFN2, ELMO1, ELMOD3, ELSPBP1, EML1, EML5, EMP2, EMSY, EN1, ENAH, ENOX1, ENPP6, EPB41L3, EPHA3, EPHA4, EPHB3, EPN2, EPS15L1, ERC2, ERI1, ERI3, ERICH1, ERICH6B, ERLIN1, ERVV-2, ESM1, ESRRB, ESYT2, EVI5L, EVPLL, EVX1, FA2H, FAAH2, FABP6, FADS2, FAH, FAHD2B, FAM110C, FAM135B, FAM219B, FAM237A, FAM24A, FAM25C, FAM3A, FAM89A, FAM8A1, FANCB, FANK1, FARSA, FAT4, FAXC, FBN3, FBXL13, FBXL7, FBXO46, FBXO7, FBXW7, FBXW8, FCGR1A, FCGR2B, FCGR3A, FCGR3B, FCHSD2, FCRL1, FER1L6, FERMT1, FGF19, FICD, FIGNL2, FKBP15, FKBP8, FKRP, FOSL2, FOXA2, FOXC1, FOXP2, FOXP4, FOXQ1, FRMD4A, FRMPD2, FRRS1L, FTO, GAB2, GABBR2, GABRB2, GAD2, GADD45A, GADD45B, GALNT16, GALR1, GAPDH, GAPVD1, GARIN4, GATD3, GBP6, GBX2, GFOD2, GFRA1, GGCT, GGTA1, GJA3, GLCCI1, GLIS2, GLIS3, GLRX3, GLUD1, GNA12, GOLM1, GOLM2, GOLPH3, GPC1, GPHRA, GPR12, GPR137, GPR149, GPR151, GPR176, GPR180, GPR37L1, GPR6, GPRIN3, GRAMD1C, GRB14, GRIA2, GRID1, GRIK4, GRIN2B, GRIN2D, GRIN3B, GRM7, GRTP1, GRXCR1, GSG1L, GSTA4, GTF2H5, GTF2I, GTF2IRD2, GYPC, H2BC8, H3C7, H4C5, HENMT1, HEPHL1, HEXB, HHIP, HHLA1, HHLA2, HIF3A, HLA-A, HLA-B, HLA-DQA1, HLA-DQA2, HLA-DQB1, HLA-E, HLCS, HMGA1, HMGA2, HOOK3, HORMAD2, HPSE2, HRH4, HSP90AA1, HTR1A, HTR1D, ICE1, ID4, IFNG, IFT172, IGLL5, IGSF21, IL17REL, IL1A, IL20RA, IL21, IL24, IL2RB, IL34, IL4, IL6ST, IL9, ILDR2, IMMP2L, INS-IGF2, INSM2, INTS3, IPCEF1, IPO5, IQCF1, IQSEC1, IRAK2, IRF2BP2, IRF4, IRF8, IRS1, IRX6, ITGA6, ITGB1, ITGB5, ITLN2, ITPR2, ITSN1, IYD, JADE1, JAG1, JCAD, JMY, JUND, KAT5, KATNAL1, KATNB1, KAZN, KBTBD12, KCNIP4, KCNJ11, KCNJ2, KCNJ6, KCNK1, KCNK12, KCNMA1, KCNN2, KCNQ5, KCTD16, KDM1B, KDM2B, KDM4C, KHDRBS2, KIAA1217, KIAA1549, KIAA1614, KIF13B, KIF14, KIF19, KIF26A, KIF2A, KIF6, KIRREL1, KLC1, KLF5, KLF9, KLHL18, KLK3, KMT5B, KRT3, KRT32, KRT71, KRTAP1-5, KRTAP10-2, KYAT1, LALBA, LAMA1, LAMB2, LAMC2, LAMP5, LAT, LDAH, LDHA, LEPROTL1, LGI1, LGI3, LGR4, LGSN, LILRA1, LILRA2, LIMD1, LIMK2, LIMS1, LMX1B, LOXL3, LPCAT1, LPP, LRATD2, LRBA, LRIG1, LRMDA, LRP5, LRRC17, LRRC37A, LRRC37A2, LRRC37A3, LRRC4C, LRRC66, LRRFIP2, LRRN1, LRRTM3, LSM14A, LUZP1, LY86, LYLDT1, MAD1L1, MAD2L1, MAD2L2, MAFB, MAGI1, MAL, MAN2B1, MAP2, MAP3K1, MAP3K11, MAP3K14, MAP3K4, MAP7D2, MAPK10, MAPK4, MAPK6, MARCHF1, MATN2, MBNL1, MBOAT2, MC4R, MCC, MCF2L, MED17, MED30, MEGF10, METRNL, METTL9, MFHAS1, MFN2, MGAT5B, MGLL, MGME1, MICA, MICAL2, MICOS10-NBL1, MIDEAS, MINDY1, MINDY4, MKLN1, MKNK2, MLANA, MLIP, MMP2, MN1, MOB3B, MOG, MOGAT2, MON1B, MORC2, MOXD1, MPDZ, MPPE1, MROH9, MRTFB, MSX2, MT1A, MTFR1L, MTMR3, MTR, MTURN, MTUS2, MUC15, MUCL3, MUTYH, MVK, MXRA7, MYEOV, MYH9, MYL9, MYLIP, MYLK2, MYO7A, MYO9A, MYO9B, MYOM2, N4BP1, NAA11, NAA35, NAA38, NAALADL1, NAB1, NAMPT, NAPG, NAT1, NAV2, NAV3, NBPF1, NBPF8, NCALD, NCOA3, NCOA5, NCOR2, NCS1, NDFIP1, NDFIP2, NDRG4, NECTIN1, NET1, NEUROD2, NF2, NFKBIE, NHS, NHSL1, NKPD1, NKX2-4, NLRP2, NLRP5, NLRP6, NME9, NMNAT2, NMU, NNMT, NOCT, NOLC1, NOP53, NPAP1, NPTN, NPTX2, NR5A2, NRG1, NRN1, NRSN2, NSG1, NT5C1B, NT5DC2, NT5DC3, NTAN1, NTAQ1, NTN3, NTN4, NTNG2, NUAK1, NUB1, NUDT12, NUDT5, NUTM2A, ODAD2, OLAH, OLFML2A, OPCML, OR10H4, OR10J1, OR11H4, OR13F1, OR1I1, OR1L6, OR2AT4, OR4C12, OR4F16, OR6B3, OSBPL10, OSTF1, OTOF, OTOL1, OTULINL, PACRG, PACSIN3, PADI1, PAK1, PAK5, PALD1, PALLD, PALM, PAQR5, PARL, PARP11, PAX2, PBOV1, PCDH15, PCDH7, PCDHA1, PCDHB1, PCID2, PCMT1, PCSK1, PDE10A, PDE4B, PDE4D, PDE7A, PDE8A, PDGFD, PEBP4, PELI3, PEMT, PEX7, PFDN1, PFKP, PGBD1, PGC, PGM3, PGR, PHETA1, PHF12, PHF2, PHLDB2, PHYKPL, PIGB, PIGQ, PIK3CG, PIK3R1, PIK3R2, PIK3R5, PIWIL2, PKD2, PKHD1, PKN2, PLA2G4D, PLCG2, PLEKHA1, PLEKHA6, PLEKHA7, PLEKHG5, PLK4, PLOD1, PLPP2, PLPP3, PLPP4, PNMA8B, PNPLA4, PNPT1, POC1A, POC5, POFUT2, POLE4, POLR2M, POLR3GL, POSTN, POT1, POU1F1, POU3F2, PPARA, PPARD, PPARGC1A, PPP1R8, PPP6R3, PRAG1, PRAMEF8, PRDM2, PRDX4, PREX1, PRIM2, PRKAG2, PRKCD, PRKCE, PRKCH, PRLR, PRMT6, PROP1, PRPS1L1, PRR15, PRR5L, PRRC2B, PRSS23, PRSS48, PRSS53, PRX, PSEN1, PSMG1, PSORS1C2, PTCHD1, PTCHD3, PTEN, PTH1R, PTK2, PTK7, PTMA, PTP4A2, PTPN4, PTPRG, PTPRT, PTX3, PUM2, PWP2, PXDC1, PXDNL, PYGB, QRICH2, QTGAL, RAB1A, RAB20, RAB31, RAB6B, RAB8B, RAC2, RAD51B, RAD54L2, RANBP3, RAP1GAP2, RAP2A, RAPGEF1, RAPGEF5, RASGRF2, RAVER2, RBBP7, RBFOX1, RBFOX2, RBFOX3, RBM24, RBM28, RBM33, RBM38, RBMX2, RCOR1, REL, RELA, RELT, RETREG1, RETREG3, REV1, RFC3, RFLNA, RFWD3, RFX2, RGMA, RGS3, RGS7, RGSL1, RHOB, RHOT1, RHOU, RIMBP2, RIN2, RIOK2, RND3, RNF13, RNF145, RNF166, RNF186, RNGTT, RNPS1, ROBO3, ROGDI, ROPN1, RORA, RP1, RPA1, RPF1, RPH3A, RPN1, RPUSD3, RRAGC, RSPH9, RSPO3, RTCB, RUFY4, RUNX1, RXRA, RYBP, RYR3, S100A10, S100A8, S100PBP, SAMD4A, SATB2, SBNO2, SCAI, SCN8A, SCNN1B, SCTR, SCYL1, SCYL3, SDHB, SDK2, SEC14L1, SEC16B, SEMA5B, SEMA6A, SEMA6D, SENP3, SERINC5, SERPINB1, SERPINE2, SFMBT2, SH2B2, SH2D1A, SH2D1B, SH2D6, SH3BGR, SH3BP2, SH3BP5, SH3RF1, SH3TC1, SHH, SHISA8, SHLD1, SIGIRR, SIL1, SIM2, SIPA1L3, SIRAL1, SKI, SKIL, SLA2, SLC11A2, SLC15A5, SLC18A2, SLC1A2, SLC1A7, SLC22A12, SLC23A2, SLC24A3, SLC25A4, SLC25A42, SLC25A44, SLC26A9, SLC27A6, SLC28A3, SLC2A5, SLC2A6, SLC30A5, SLC35F3, SLC35F4, SLC38A4, SLC39A10, SLC40A1, SLC4A5, SLC60A1, SLC6A17, SLC6A3, SLC6A8, SLC75A1, SLC7A2, SLC9C2, SLCO4C1, SLF2, SLFNL1, SLIT3, SLITRK1, SMARCC2, SMARCD3, SMC6, SMG5, SMG6, SMIM21, SMTNL2, SMUG1, SNPH, SOCS1, SOD2, SOD3, SOHLH2, SOSTDC1, SOX1, SOX2, SPACA7, SPARC, SPATA16, SPATA31A5, SPHKAP, SPI1, SPOP, SPPL2C, SPRED1, SPRING1, SPRR4, SPTBN4, SPTLC1, SRBD1, SRC, SRCIN1, SREK1, SRPK2, SRRM4, SS18, SSU72, ST6GAL2, STAP2, STARD13, STARD3NL, STAT1, STC2, STEAP4, STIM2, STK11, STK17A, STMN1, STOML3, STOX2, STPG2, STX12, SUCLG2, SUDS3, SUGP2, SULF1, SULT1A2, SULT2B1, SUN1, SUN5, SUSD1, SV2B, SVEP1, SYCE2, SYCP1, SYCP2L, SYN3, SYNJ1, SYT13, SYT17, TAAR5, TACR1, TAF10, TAF1B, TAF4B, TAF8, TAL1, TANC1, TANC2, TAOK2, TAS1R2, TBC1D14, TBC1D21, TBCA, TBCD, TBL1XR1, TBL3, TBR1, TBXT, TCERG1L, TCF12, TCF20, TCF4, TCF7L1, TCIM, TEAD1, TEAD4, TENM1, TENM3, TENM4, TERB2, TET3, TFAP2A, TFAP4, TFEB, TFPI, THNSL2, THSD7B, THY1, TIAL1, TIAM2, TICRR, TLE4, TLR4, TM9SF4, TMC1, TMC5, TMC6, TMCC1, TMCC3, TMED10, TMEM106B, TMEM114, TMEM131, TMEM132B, TMEM143, TMEM179, TMEM209, TMEM214, TMEM229A, TMEM54, TMEM65, TMEM89, TNFAIP2, TNFRSF19, TNFSF13B, TNNI3K, TNP1, TNP2, TNRC6B, TNS2, TNS3, TOR1AIP2, TOX3, TPD52, TRAF3, TRAF7, TRAM1L1, TRAPPC9, TRIM31, TRIM36, TRIM69, TRIM71, TRIP12, TRIP13, TRIQK, TRNAU1AP, TRPM6, TRPS1, TRUB1, TSHZ2, TSHZ3, TSPAN15, TTC28, TTC3, TTC32, TTL, TUBA3C, TUBB8, TULP4, TUSC3, TVP23C-CDRT4, TXLNB, TXN2, TXNDC2, UBA2, UBAC2, UBALD1, UBE2E2, UBE2E3, UBE2K, UBE2N, UBE2O, UBE2V2, UBE3C, UBOX5, UBR2, UBR3, UBR4, UGT1A7, UNC13A, UNC13C, UNC79, UQCRFS1, USO1, USP12, USP17L10, USP36, UTP18, UTY, UVSSA, UXT, VASH1, VAV2, VGLL2, VPS54, VPS8, VWA3B, VWF, WASF3, WDR35, WDTC1, WIPF3, WIPI2, WNT16, WWTR1, XIRP2, XKR4, XPC, XPNPEP1, XXYLT1, YAE1, YEATS2, YJU2B, YLPM1, YTHDC2, YWHAQ, ZAR1, ZBED4, ZBTB10, ZBTB20, ZBTB44, ZC3H18, ZDHHC1, ZFAND6, ZFHX3, ZFP36L1, ZFP64, ZFP69, ZFPM2, ZFTA, ZFYVE9, ZMPSTE24, ZMYND8, ZNF154, ZNF232, ZNF283, ZNF285, ZNF335, ZNF462, ZNF486, ZNF493, ZNF518A, ZNF521, ZNF573, ZNF578, ZNF608, ZNF708, ZNF765, ZNF778, ZNF780A, ZNF789, ZNF805, ZNF85, ZNRF3, ZSCAN25, ZXDA
